Paper: PMC11181580
Gene lists read by software from the paper's tables and supplementary files (Rummagene). Names were converted to human gene symbols, whatever the organism studied; row order is not kept.

Column: 13046_2024_3094_MOESM1_ESM.pdf-3-Gene; 13046_2024_3094_MOESM1_ESM.pdf-4-Gene
Genes (6): SDHD SDHB MMP9 SDHA SDHC PDLIM2
